Paper: PMC7600643
Gene lists read by software from the paper's tables and supplementary files (Rummagene). Names were converted to human gene symbols, whatever the organism studied; row order is not kept.

Column: diagnostics-10-00779.nxml--Syndromic_IRD
Caption: of the genes listed in Table 1 can cause both syndromic and non-syndromic IRD (**Table 2**)  Genes underlying both syndromic and non-syndromic IRDsPHARCJBTS3ALMSRP with situs inversusJBTS35BBS3BBS2BBS21JBTS9, MKS6BBS14, JBTS5, MKS4, SLSN6SMDAXCLN3USH3ARPSKACDG1BBPCARPMPS3CSRTD9 with/without polydactylySLSN5CLN7MAHCCHIDS, MEVANDJBTS10RD with pituitary dysfunctionRP, sinorespiratory infections and deafnessBBS8USH2A
Genes (18): FLVCR1, NDP, AHI1, MFSD8, HGSNAT, TTC8, IQCB1, CFAP418, CFAP410, USH2A, CLRN1, ARL3, CLN3, ABHD12, BBS2, ARL6, CWC27, OFD1
